Source: Rummagene, which extracts columns of genes from supplementary tables. Genes are given as human symbols even where the study used another organism, and not in the table's order.

Genes (277): THOC7 DHH MYO18A C16orf86 MIA CLEC11A SELENBP1 NLRP4 KIF26B HLA-DRB1 SMPD2 LGALS3BP GNMT TRAF3IP2 PJVK SERPINE2 BBC3 MAPK4 UBE2E3 RHEBL1 SYPL2 AP5S1 GAA HOXD13 KCNMB4 HEPH THSD4 HOXB5 B9D2 TMEM91 H2AC12 ENC1 PGLS LRFN3 RAB17 TENT5A SFRP1 CSPG5 LRFN5 CHRNA7 H4C8 TMEM98 SPARC ARHGAP4 ARMC12 HLX THAP8 STARD8 CRYGS ZP3 MCRIP1 STAC3 SAPCD1 BAMBI RGR DLG4 GLMP G6PC3 NUPR1 IFT46 BCAN TSLP CCR1 LZTS3 PLEKHB1 NUDT4B AADAT IL17RB FCGR2A HLA-DMB MMP17 TPD52L1 BCAP29 GUSB HOXC4 PSPN ABCD1 ZNF414 ENPP1 MYO10 CFAP44 IL11RA NKX6-1 ITGB1BP2 ZNF438 SLC16A10 LAT2 B3GAT2 RIN3 VAX2 DPP7 HSPA6 GCNT2 LDHC PRLR TPM2 EGLN3 EPHB6 ZGLP1 MMP11 GARIN5A MZF1 ELOVL4 HOXB6 CREB5 AIG1 KLRK1 GLB1L2 HEXIM2 SOX8 ESAM ZDHHC2 CX3CL1 RADX BDKRB2 SYT11 CITED4 UBE3D RTKN2 FN1 RAB3A REX1BD GJC1 CKLF-CMTM1 CREB3L4 IFI27 CDHR1 MACROD1 TREX2 MAN1B1 GDF9 ECH1 SH3KBP1 PHLDA3 PRKD3 GDPD5 HOXB3 CHDH HLA-DMA LHPP H3C2 CAMK4 CDCA7L SLC39A11 IDI2 HSPB2 ATP1A1 TAGLN2 S100A13 H2AC11 MANF CAMK2N1 PPT1 PARP10 ANKS1B KCNIP2 CCN2 FAM229A GDPD3 IL13RA2 ROM1 RPS6KA2 CHI3L2 ERMARD CLGN REP15 FAM107B APOC1 BOC IGSF11 ZNF837 CTSK SLC30A3 FABP6 ACADM DLL1 KLK2 HOXC5 TGIF2-RAB5IF FGFR1 PITX2 NPB METRN ANTXR1 CDK2AP1 IFITM1 HOGA1 CPT1C NPIPA5 GBA1 ACY1 GP1BB SLC1A3 RNASET2 MLLT6 H1-4 ACRBP NDRG4 CCDC80 S100A16 CD58 PLOD1 PLAC8L1 S100A4 FAM178B PCDHGC3 CHN1 FHAD1 MARCKS RNF208 TAMALIN DNALI1 NPAS2 VAMP8 ADM5 MAGEC2 CDRT4 PSMB1 CCT6B ARMH4 FCGR2B FHL2 TMEM158 GNG7 TMEM39B NPFF PDE6H ATXN7L2 C1QL1 UBL3 EMX2 KHDC1 H2BC13 CCL5 B4GAT1 SLC27A3 DMC1 DOK1 ETV2 S100A1 C6orf120 AKR1C2 FSCN1 KDM8 SH3TC1 FZD1 TTYH1 GGH PSD ADI1 FXYD6 SARDH REV3L CPE TICAM2 TMT1B LMF1 CACNA1A FNBP1L C6orf52 TMED3 NNMT EFNB3 P3H4 FRAT1 SNX14 GMDS BEND7 SLC29A2 ANXA2R PECR RPH3AL CRYAB KMT5C DNMT3B RAET1G FUCA2
Column: CAM4-10-8630-s001.docx-0-Gene_symbol
Caption: EV than in KO2 (fold change < –2 and FPKM of EV >2) (Tables **S3**)  Table S3  Click here for additional data file

Genes (97): RETN ALDH1A3 CDKN2C PDZRN3 SH2D3C PHYHIP CACNA1C MAPK11 SCPEP1 IGFN1 PTCD1 KRT14 PELI3 LRMDA FXYD6 CCL18 LTB4R2 TMEM119 CNN1 P2RY6 NFASC METTL18 TRPV2 TAS2R13 SHISA4 MAP3K10 DACT1 GABRR2 ARPC4-TTLL3 RGN FBLN5 RGS11 CACNA1H CXCL12 ITM2A AOC3 DPP6 IFFO1 OLFM1 EVA1C ELN HK3 SLC30A3 MSC CES1 PTP4A3 TMEM255B LDB3 DNAAF11 GEM RENBP WNT4 HSPB7 FAM216A ITGB1BP2 SLAMF8 MARCO ELMO1 CIBAR2 ANKRD9 ZBP1 GPR21 MAPK12 FLNC UBASH3A DMC1 TSPAN18 CCL14 LST1 SHF C5orf46 CCL17 PROS1 TRAF3IP3 GNLY SIRPG C1QTNF1 HABP4 SAMD14 MRGPRF BOC DOK2 SFRP2 SPEG MRPS17 COL16A1 DERL3 AS3MT IGFL2 FAM131B ATG10 FXYD1 ANKRD53 GATA3 DES ANKRD37 C16orf96
Column: CAM4-10-8630-s003.docx-0-Gene_symbol
Caption: area (fold change <–5 and FPKM of surface area >10 in both cases) (Tables **S1**)  Table S1  Click here for additional data file

Genes (86): TIMM9 LCN12 IFT25 UBA52 NDUFV2 GLRX5 EIF3H RPL36A-HNRNPH2 IMPA2 PSAT1 FAR1 KLK11 LGR5 MAD2L1 ISY1-RAB43 AP1M2 TPD52L1 SLPI TRPT1 NDUFS5 NUDT3 H4C6 PSMA2 SORT1 LGR4 CFD IDH1 ATP5MK KAT8 CRYZ BMI1 CLPX C19orf33 FNBP1L SEC11A UBE2V2 ZNF622 MAP2K6 SLC35B1 SCGB2A1 FTSJ1 GALNT7 CYB5R2 TOMM20 BLVRB SBDS IMP3 ARL1 AGR2 EMC2 DCXR TRIAP1 MS4A6A CDH1 CCNB1IP1 RHEX COMMD1 LAMTOR5 PHF5A NDUFB1 C12orf75 EIF2B1 SLC40A1 TIMM23 ASRGL1 ZNF688 NFU1 BRI3BP C1orf50 NOXA1 EXD2 CKS2 KRAS G6PC3 NME2 UBE2A SCGB1D2 NME1 ESRP1 FOXJ1 NDUFB5 SCFD1 CARD16 SGPP2 PDCD10 ATP1B1
Column: CAM4-10-8630-s004.docx-0-Gene_symbol
Caption: change <–5 and FPKM of surface area >10 in both cases (Tables S1 and **S2**)  Table S2  Click here for additional data file

Genes (231): YPEL3 HSPB2 BCAN CHRNA7 RPS10-NUDT3 STAC3 TPM2 ORC3 C1S CLYBL OASL NDRG4 ANKRD10 H2AC15 SEMA6B ENPP1 RAB17 TGIF2-RAB5IF TSPYL4 BDKRB2 SOWAHC DLG4 CITED4 SLC16A10 EGLN3 HTRA1 NMU SEC63 HOXB3 SLC1A3 EPHB6 LY6G5C MTHFD1L COL9A2 UBL3 SH3KBP1 SELENBP1 PBX1 IL13RA2 LGALS3BP HOGA1 SFRP1 NAB1 NPAS2 CCDC80 ADM5 ARMC12 GLB1L2 CX3CL1 TFDP1 BCL3 RIN3 REP15 GNRH2 SOX6 DLL1 MEF2B ECHDC1 CACNA1A ASF1A ADAMTS7 HYAL3 EPM2A GAS6 IL17RB COXFA4L2 H4C2 EFNB3 UBAC2 ARGLU1 IFI27 CHRD DKKL1 NES SAPCD1 SF3B5 RPL17-C18orf32 KLF15 SULT1A1 DNAJC12 B4GALNT4 ANTXR1 CCN2 AGPAT4 CDCA7L RTL1 GDPD3 SYT11 SLC29A2 MYLK2 HSPG2 GNG2 AUTS2 PRSS23 BRSK1 TMEM91 UPF3A SEPTIN10 TPD52L1 CCR1 BBC3 CKB SLC16A4 NUPR1 JUP SERPINH1 ATP1A1 TUBB2B NNMT GATA5 MCRIP1 NRDE2 STARD8 PMP22 TENT5A PDE6H RTKN2 TEX30 ERRFI1 FAM107B CCNO DHRS2 NR1H3 GTF3C6 TMEM86B FNBP1L KIF26B SERPINE2 FSD1 IFITM1 PERP FAM229B HLA-DRB1 ATXN7L2 CREB5 RPH3AL MT1X SCML1 FAM171A1 PLEKHB1 FARP1 S100A16 ELOVL4 HEPH TMEM242 CKLF-CMTM1 FGFR4 NKX6-1 NELL2 FAM178B FXYD6 UBAP1L DOK1 CYP2R1 RPS6KA2 RNF5 TNNT1 S100A1 MLLT6 CAMK4 LHPP RRBP1 NPFF ETV2 B3GAT2 GASK1A FOXF2 SH3BGR DNALI1 OSBPL9 ENC1 MMP17 QRFP STAP2 CPS1 SCAMP5 SDHAF4 C1R CHDH PLAT ZNF837 SLC2A1 RAB4B CRYAB ECEL1 RGR RADX RASA3 SH3TC1 TPP2 DIPK2A HOXB5 PRR4 PSTK LAMP1 UBE2E3 GARIN5A GJC1 PRKD3 SHC4 MYO10 TSLP POGLUT2 NLRP4 C1QL1 IGSF11 DMC1 H1-4 FABP6 ST3GAL3 GNG7 DHH ATP2A3 SLC27A1 RNF208 CDHR1 TMEM98 BAMBI CDK6 MZF1 TTYH1 FRAT1 MARCKS CHI3L2 NAXD TCF25 BCAM GGH AADAT PITX2 RMND1
Column: CAM4-10-8630-s002.docx-0-Gene_symbol
Caption: in KO2 (fold change < –2 and FPKM of EV >2) (Tables S3 and **S4**)  Table S4  Click here for additional data file

Paper: PMC8633241
